Paper: PMC7371852
Source: Rummagene, which extracts columns of genes from supplementary tables. Genes are given as human symbols even where the study used another organism, and not in the table's order.

Column: fendo-11-00501.nxml--Gene
Caption: were designed using Primer Express software, version 2.0 (Applied Biosystems, Foster City, CA, USA) (**Table 1**)  Primer sequences used for quantitative PCRENSG00000113721ENSG00000115170ENSG00000184371ENSG0000016493ENSG00000125968ENSG00000102575ENSG00000143387ENSG00000131196ENSG00000138448
Genes (6): DCSTAMP, CSF1, ACVR1, ACP5, HMBS, CTSK

Column: fendo-11-00501.nxml--Ensemble_gene_ID
Genes (8): ITGAV, NFATC1, CTSK, ACP5, PDGFRB, ID1, CSF1, ACVR1
